Paper: PMC8766450 (part 1 of 3)
Source: Rummagene, which extracts columns of genes from supplementary tables. Genes are given as human symbols even where the study used another organism, and not in the table's order.

Column: 41467_2021_27745_MOESM10_ESM.xlsx-TableS3-Unnamed_1
Caption: each sample using the “lamanno” workflow for scRNA-seq. Each library was then processed using DIEM8**7**  Supplementary Data 7
Genes (2379): F2R POLR2I IL1R1 TMED10 EMILIN1 IGF2BP3 RPS3A IFT25 SH3GL1 LSM7 CHMP2A TMEM37 PPP1R13L TM2D1 SPART TM4SF18 RPS11 CD276 DDR1 TFPI PARD6B DPYSL3 PRAF2 SYT8 ACTG1 FILIP1L HMGN3 TMEM140 APOE EXTL3 GSDME SLCO2A1 F13A1 KANK2 IL7R ANTXR2 FSTL3 ANXA3 FSTL1 WFDC2 HNRNPH3 CDH5 TNFSF10 SLC16A12 PPIC BRI3 RGS3 RTL8C CDO1 CALD1 CMC1 MLEC SMAGP RASSF6 ERRFI1 NDFIP2 ATP5ME VCAN THOC7 CDH1 OCIAD2 ETS2 SKP2 WASF2 SPP1 CST3 ERGIC2 CD52 FAM110A OSMR PSMD14 RALA A1BG DCTN2 HIGD1A SLC16A4 GALNT7 C1orf122 NFKBIA SERINC3 C1QTNF1 RNF43 XCL2 SERINC2 TUBB6 KLF5 ITPRID2 HSD17B12 FDFT1 BTG1 CAST FERMT1 SPINT2 CISD1 LTN1 ANP32A UAP1 ALDH2 CAMK2N1 NR2F1 REEP5 ITFG1 IFI16 NTHL1 ARL4A VGLL1 CYC1 LY96 CLU STON1 ALAS1 ODAD3 S100A1 PTPRE IFI6 STEAP3 UBASH3B CTSB CYYR1 VDAC1 BASP1 PKM DVL3 INSR CSTB UGCG KRT23 DNPH1 SLC7A6 RCN3 CCT5 DDB1 PEMT MCFD2 EIF4EBP2 BZW1 PRDX1 SCOC TACC2 VWF GNAI2 LSR UACA PRSS8 CFI SNAP23 IRX2 TGM2 GSDMD ATRAID CD9 STAB1 ATP13A3 RPL41 EPDR1 INF2 COXFA4L2 TEAD1 TMEM98 PLCD3 SYNE1 ST6GALNAC2 CD36 KALRN PDGFRA INSL4 CD93 C1QTNF6 FOS PPP1R7 C2CD4B HLA-A TKT DNAJB1 NEXN SMTN CPVL RHOC TNFAIP1 RAD50 ENDOG NME4 FOLR2 ASRGL1 STXBP2 RER1 LMAN1 SCAMP2 MORF4L2 DLD FLOT2 UPK1B HIBADH LMBRD1 FNDC3A NXN ZNF106 MMRN2 AKAP12 LAIR2 IGF2 CSF2RA HLA-B RAB7A RASGRF2 ESAM RPS27L COL6A3 PIP5K1C LIMS2 ASAP3 BAD IFI35 NREP TDRP MYORG TREM2 SNCG CTSS GPX1 BTG3 SGCB LARGE2 SAA1 GLO1 GPRC5A SPHK1 CAVIN1 DPP4 CD320 CPM KRT19 LIMK2 SEMA4C ERGIC3 ELF3 BACE2 CAVIN2 MS4A4A P4HA1 GADD45A CD164 LAMP1 LYPLA1 HSD3B7 ASCL2 CUX1 C1QA RBM47 HMGA1 IGFBP3 TINAGL1 FAM89A SPOCK1 DSG2 HACD3 PNRC1 MT1X SGCE OGN ARL2 NTAN1 SUN1 KDELR2 FCGR2A CLDN4 KDR POLR2F TPM2 SUMF2 OST4 CHST3 ATP5IF1 TUBA1C NDUFC1 RPS14 SIAH1 GPR160 VCL PTRHD1 SF1 WNT5A FTL NDUFAF3 TMCO1 CCL2 TEX10 GALK1 KCTD12 SLC35A3 ADAMTS6 C1D GIMAP6 CDIPT CHP1 POLR3GL RAB38 TMEM69 GRB7 CLTB HSPB1 EFEMP2 CHMP1B FZD6 P2RY6 LHFPL6 PRL FKBP8 LMCD1 TPM4 LSM14A MFSD1 OSR2 WTAP MTUS1 HDLBP ADAMTS2 ALDOA FAM3C RAB11A PRDM1 ULK4 TMEM205 TIMM13 FCGRT PGAP2 CDKN1A NOL3 CSH2 ARC RPS23 LYVE1 SPRY1 PLPP1 CIMAP1B ATP1A1 LAPTM5 NAV1 PAMR1 SMPDL3A KLF9 TXN CLIP1 TSPAN13 PTPRB MRPS34 IFNGR2 TIMP3 BMP4 FCER1G ACTN1 DBN1 LOXL2 GNAQ HM13 NPR1 IGF1 JUNB PARK7 B4GALT7 CARD16 ZCCHC24 DMKN SLC5A6 CD83 FRMD4A CSTA PDLIM2 C1S LRRC8A QPRT BST2 PLD3 LARP6 TMEM263 MAP7D3 RPL28 F8 RDX CXCL1 CREM BGN GADD45GIP1 SLC25A5 TOMM34 BMP2 IAH1 RRBP1 AHCYL1 CORO1A LAMTOR2 PBX1 PIGT MARCHF2 DOCK5 SLC39A8 ITGA5 DCTD CLIC2 COL4A5 CADM3 UQCRFS1 SMAD3 ID1 IL15RA ACADS TMED4 TUBB EDNRB UBE2L6 ITGB4 GDPD3 EMP1 UBE2A L1TD1 NPDC1 MT2A EFHD1 AHCY PHLDB2 VSIG4 PGRMC2 EXT2 ACTN4 EMCN TRIO EREG RPL32 MCAM TPM1 SLC44A2 GGT5 KIF1C DPT SPARC ADRB1 PNPLA2 HLA-DRB5 MAN2A1 ECSCR ERO1A TICAM1 LTBP1 CTBP2 CXCL8 MYH9 CLEC1A GRINA SAT1 LRATD1 RAMP1 SGK1 PHACTR2 AK3 NAXE SMOX HSD17B2 ABI3 RAB18 CXCL14 MME TLK1 HSD3B1 HLA-DPB1 CHRDL1 ANXA5 RPL27A YBX1 CCNG2 HAPLN1 CYP4B1 CLMP TNFRSF18 AKR1C3 HLA-E PTMS NUDT4 HTRA3 AQP9 MUC1 C12orf75 CLDN10 ALDH1A1 PFDN1 SERPINB9 MGST1 PRG2 MMP7 PSG1 GPBAR1 NFKB2 YIPF3 TNNT3 UQCC2 CLDN5 TUBB2A VEGFA JUN FXYD3 TENM3 MRPL4 TUBA3E KANK1 SRCAP MORF4L1 FCGR3A SYNPO2 EMC7 IGFBP1 RNASE1 IRF3 SFRP1 GPR183 LY6E SPAG7 RTL8B WASHC3 CETN2 C1QB PLAGL1 COL5A1 YWHAQ OTUB1 CDS1 SERPINB1 CEBPB CTSL MGST2 HK2 COL6A2 PSG9 COMTD1 P2RY14 PROX1 ARHGAP24 MXRA7 TMX4 TUBA1B SELENOF PGM2L1 PLSCR4 MSX2 CLEC3B CRLF1 EPHA2 MUC16 EPCAM SDC4 CUTA RHOJ FADS3 PLOD1 HES2 BEX3 ZNF706 PLOD3 SASH1 GH2 NDUFA5 NDUFC2 SUN2 TMBIM4 ADAM12 RPL22 URM1 SELENOP RPL13A TCAF1 C19orf53 CHI3L2 FUCA2 FGL2 EDN1 NFE2L1 IL10RB FAM167B ENO2 S100A11 SNX2 AP2M1 EIF3D C1orf162 GUSB CANX NPW CSF3R F5 JUP SPARCL1 S100A12 RHOD SYNPO CERS6 BTBD3 INSIG2 RABAC1 LRP2 MMP2 COPS8 STING1 PDE2A FDX1 PDE4DIP APOA1 SLC25A6 COX17 TAGLN2 NID1 CYSTM1 SEPTIN11 RAI14 CREB3L2 FMR1 APLP2 GLDC PEG3 SH2D4A HMGN2 PTGER2 SLC39A6 NDUFS8 SLC39A14 IL1RN SOD3 LTBP2 CSH1 NENF STOM RASSF7 WIPI1 AADAC PPP1CB KLF4 TYMP CAT CTSC COX7A1 ITGA6 SEC62 NR4A1 APOC1 PDGFRB S100A4 CMTM8 NMT2 MAP1LC3A CAV1 MAL2 CYBRD1 PCOLCE IFI27L2 PRR5 TENT5A TCF7L2 RNH1 HHEX FKBP2 COL5A2 ATP5MC3 RPL24 OSGIN2 PRR15 NEDD9 TBC1D10A CLIC1 LY6K MRPL13 MACC1 TMEM219 ADGRL4 SRP14 COASY DAB2 ARL3 ATOH8 DHRS7 RPL37A CA12 METTL27 IGFBP6 AKR1B1 HSPA12B POLR1F RELN GJA1 AP1S2 DDR2 PERP PTEN FAM174B MPZL1 C1orf21 C3 DNAJC1 CPNE8 PPA1 PSG2 SPI1 TTC3 TPST1 SMIM14 ARL4D MET RPS29 PHB2 DCXR TMEM179B CCND3 HOXB6 RCOR1 SEC61B UGDH SMIM22 PPP1R15A TIMMDC1 NDUFA12 CHPT1 HDGFL3 MBNL3 NCSTN MX1 HTRA4 GALNT15 HLA-DMB EGFL7 ITPR3 LVRN BRK1 LMAN2 MT1E AEBP1 RBBP6 XAGE3 PSMD4 LMO4 RBPMS HMG20B CTNNAL1 C1GALT1 HINT2 DLG5 MTX2 PLIN2 FEZ2 AOC1 NMRAL1 MYL6 PGLS MZT2B RPL23A RCN2 VCF1 PDLIM4 ISCU TEX30 AHNAK2 CRYBG1 TUFM PSMB5 S100A14 CTTN MT1F ENO1 NFIA SLC25A29 CD44 RPL21 RPL34 VASN NICOL1 GZMB PALMD FXYD1 RAB32 DLC1 CTSA ZEB1 MSC FXYD5 MAPK3 BNIP3L TIMP2 MICOS13 EMP2 ATP6V1C2 KRT8 FHL1 CAPG SLC26A2 EPAS1 SRD5A3 NR4A2 PSG8 SLC16A3 SCARB2 GAS1 GIMAP7 YWHAH RDH10 PLA2G2A HTRA1 SMDT1 LAYN C19orf33 WWTR1 RPIA AP2A1 GPR157 IL15 LIMCH1 IMPDH2 ENPP1 TMEM14A CTNNB1 SDCBP GPX3 ITGB1BP1 P4HB MRPS18A SFN GREB1 CAPN6 TNFAIP2 CCN1 CNPY2 TP53I3 TMSB4X PLEK USP14 RAB34 CHMP5 P3H1 FAP SLC4A7 BLVRB APMAP CCT7 CAPN2 UPP1 SCARB1 GRN NR2F6 RAMP3 EIF4A2 TPPP3 GAA RORB FILIP1 GBA1 RGS10 DUSP23 FOXO1 MAPK7 AP2B1 PRSS22 TSPAN5 F2RL1 CXADR PAEP DYNLT3 GNAS MCC TMED1 SIAH2 MSRB3 APP SLC29A1 VGLL3 FIS1 FGFR1 EHF N4BP3 PRDX6 IRF1 PARP1 CERCAM COMMD4 ATP6AP1 PARVB PIR GNLY COL6A1 CCND1 GPRC5C NFIB ERLEC1 FABP5 ENTPD6 MEF2C LEPROT SLC18B1 CDH11 HOXD11 ARHGAP29 VAT1 ECH1 SYNGR1 AAMDC SLC2A1 ALDH4A1 TCN2 RNASET2 RGS1 AFAP1 ADH5 CTNNA1 SMARCB1 EGFL6 SEMA3D SAA2 HLA-DRA THAP2 PDCD4 PEG10 YIPF2 EVA1A EXTL2 PTX3 MMP14 PPIF FN1 LRP1 PDPN FLT4 CYBB SEPTIN10 S1PR1 ATP5F1A FUCA1 NFE2L3 RHEB TBCA DIPK2B METRN PCBD1 PEBP1 CRIM1 WARS1 RAB3IP LAMA4 PPP1R14B RIMKLB MUC15 UFM1 MPC2 APEH ZEB2 HLA-DQA1 COX20 ATP6V0B ADAMTS4 PDLIM7 PDZK1IP1 DNAJC15 STS GXYLT1 GNG4 SDHC DDX5 DUSP10 CIB1 SWAP70 CD68 PPDPF PKIB MEST BDH2 CYB5R1 DUSP9 GSN GSTM3 SEC61G LGR4 ISL1 OAT EIF5A PLP2 SLC25A3 CXCL3 UBE2K CNR1 SSB COL15A1 COXFA4L3 SELENOM MMP15 CHCHD10 RPS16 GTSF1 PKP3 MGP TSKU NHERF2 COL4A1 COMMD1 PRKAG2 ATOX1 LDHA AIDA ZNF292 DEGS1 CALR HSPG2 IL17RC ANGPTL1 PIPOX B3GNT7 CORO6 ENAH H1-10 SERPING1 IGFBP5 IPO5 RPL7 CHCHD5 GIMAP4 CIAO2B AKTIP MAOA G0S2 MYCBP PHLDA1 MEDAG SDC1 GSTP1 AP3S1 TNFRSF10B TMX3 SMS RHOBTB3 TREM1 IL1B SH3GLB2 CLN5 SARS1 EI24 PID1 BET1 SSR1 CYP11A1 FRMD6 CFL1 PLSCR1 FLYWCH2 ATP6V0E1 RAMP2 CREG1 ZNF503 LIPA ECHS1 SIGLEC6 LOX RPL39 ING1 MMP11 FGF7 HLA-DQB1 NDN ARGLU1 SLC13A3 CCNC PTPN14 TPBG CTSH IMPA2 CTSZ CCDC25 UQCR10 HCFC1R1 OLFML3 ESD TNXB SPON2 MAP4 PLAUR RNASE6 LMOD1 CALM2 ASAH1 IGFBP7 TRPC4 S100A3 ANKRD13A NR1D1 RPS8 NPTN CRIP1 KLRB1 CYB5B A2M MFAP4 NAA38 PTPRF YAP1 LPCAT1 COL1A1 RPL7A SLC66A3 ADD1 NDUFS7 MMRN1 CDC42EP1 C1orf54 LRPAP1 SVIP SLC49A4 FAT1 PEPD RPS24 MAFF CFH PTPRN2 AMOTL2 WFS1 PDK4 MSLN SLC19A3 NID2 MYL12A NBAS CKB FOXJ3 ACSS1 STC1 CD53 HPGD SLC6A2 TMEM150A MSX1 VTN MIF PLS3 CD82 RCAN1 DST RAB31 RPL36AL S100A8 SLC38A9 TMEM45A ARHGEF16 ZYX CMTM6 SLC7A8 ASPN CLEC11A DUSP6 JAM2 C5AR1 C5orf15 VWCE FXYD6 SKAP2 LUM PHYHIP PPP2R1A CD63 KDELR3 SEMA6A S100P DNAJB4 PRCP FBN1 ACKR3 TYROBP TGFBR1 IL2RB SH3YL1 SNTB2 MFSD2A ELOVL1 GUK1 MFAP2 FLNA FNDC3B RRAS INHA SLC1A5 JMJD1C DLK1 GAL NCOA3 FSCN1 RPS25 WWC3 ATP2B4 APOLD1 HNRNPA1 PIK3CB HSPA6 CDC42EP5 TMBIM1 RPS18 ALDH7A1 DSP TLE5 RIN2 ACSL4 LAMA5 ENG HOPX GATA2 PSAP BCAP31 AHNAK ISG15 ATP5F1E JPT1 CAVIN3 SCARA5 RPL36 ERP29 MAMDC2 NDRG1 CCDC69 ARID5B TMEM208 MSN SLC40A1 TRMT44 CLEC14A PNP YIF1A AIF1 ERGIC1 OAZ1 PRELP GZMA LAMC3 PNKD GSTM5 SEMA6D CKS1B ADAMTS1 COPZ1 TSHZ2 ITGA3 ITGA1 MAGEF1 HES4 CGA HTR2B UQCRQ DAD1 SEC11A CROT C6orf132 TAX1BP3 GPX4 SCNN1A PHPT1 ROBO4 LPP MRPL12 COL17A1 GNAI1 SFT2D1 RPL8 PEF1 PER1 PDCD5 ANKRD37 PGK1 CD81 KLF2 PLEC PKIG TFF3 TNKS2 SLC75A1 PAGE4 PPT1 BRD4 GAS6 NFKBID LDHB MYL9 PCYOX1 SORBS3 RRAD CD200 EPHX2 MYLK NEDD8 SIL1 HLA-DMA TBX1 ISG20 ZFP36 ALG3 PPP1R14A FAM184A CTSV CLEC7A HADHA OAF DSC2 ROCK2 PSG4 TSPAN7 CD47 PTK2 RPL26 DAG1 HLA-F GNG11 F2RL3 RAD23B MATN2 IRS2 CAPS NUPR1 AGL FNDC4 PAPSS2 CAB39L GSTA4 COL1A2 GABARAPL1 ELOB EPS8L2 LSM4 CRYAB SLC39A7 TCEAL9 ACKR2 NFKBIZ PHLDA2 GEM POLR2G TXNRD2 WBP2 ICAM1 CCL21 ELN CPB1 F3 CD14 SDHD ANO6 AOPEP CD55 NR2F2 PSG6 MYC PAWR LIMS1 APOO GALNT18 FRY RAC1 MS4A6A MT1A RPL23 EPB41L3 CAV2 COLEC12 IFITM2 ATP5PF TRIM29 ST3GAL5 MMP24OS CTSW PODNL1 TSC22D1 PDLIM5 REEP3 VKORC1 MMP23B MYH11 JOSD2 ATP1B1 PSG5 GPM6A CADM1 COX7A2L PPFIBP1 MYL12B CPXM1 SCCPDH ITIH5 PAICS RPS2 TMC4 THBS1 ARL15 LIFR KCNN4 RPL15 RPSA SMARCA2 PTGS2 EZR RPS19 CD74 RTRAF ANXA7 COL4A2 TMUB1 XCL1 SULF2 RMI2 LGR5 SCPEP1 SLC39A13 CFB H1-0 SLC29A3 GNB2 MAP1A TMEM123 H1-2 SLX9 CST6 POLD4 SOAT1 LDLR LSP1 EFNB1 TMEM256 NT5E PLAC8 ERVW-1 VIM AADACL2 TPI1 TUSC3 C11orf96 RNASEH2C PEA15 BOK TGFB1I1 ADAMTSL4 LIMA1 SNX3 MRPL41 OSBPL1A CYRIB FAM3B GADD45B DHRS3 NDFIP1 RPL13 LAP3 GJA4 FERMT2 CRTAP SLPI RPL31 DMTN RAB17 CLCF1 RBP4 CTSD PYGL LCN2 CFD IL6 ADAMTS5 GMFG TNFRSF12A NRN1 TMEM134 BCAP29 BCAT2 TRIB1 LAMA3 CP IL1RAP UTRN COX4I1 PRUNE2 CYP1B1 PAX8 REEP4 PDCD6IP CAMK1 EIF1 DNMT1 SERPINB6 EGR1 FLT1 TPD52 PLK3 TMEM150C HNRNPA2B1 ITGB2 TIMP1 ANXA11 CBR1 GCM1 RHOB SSR3 SRPX ACOT9 ERICH1 CLIC4 DEPTOR OPTN SFTA2 HSP90AA1 MATK PTPN12 ZFAT TGFBR3L RGS16 DDOST TMC5 QSOX1 SEMA3C IL32 ADAM9 UCHL1 CCNDBP1 SPTBN1 JPT2 CD163 CLDN1 HSD11B1 TNFRSF14 DARS1 TCF4 SLC13A4 ISLR ABHD11 ST3GAL4 RHOQ TECR PSMA1 RPL27 TCF21 ANGPTL4 SPSB1 MEX3D CDKN1C HES1 B9D1 IFIT3 PARVA RPS13 RPL10 PGM5 EPHX1 VPS35L PTGDS MKKS HLA-DRB1 CSF1R TRIP10 POSTN MTCH1 BMP7 IFITM3 CYBA ATP6V1E1 RPS21 NUAK2 GPRC5B TNS1 ATP6V1F AGRN GYPC PGAP6 EVA1B KRT7 NNMT CNKSR3 PPP1R12A EID1 TMOD3 TMED3 MYH14 AVPI1 SLC22A11 SSBP1 NAMPT CLDN19 GPR34 TGFB2 PRRX1 RFK GALNT3 FADS1 ASPSCR1 SH3D19 CLEC4E MRPL40 CHEK2 PAPPA2 TMED9 EMX2 TMED2 SLC44A4 ATP5F1B VAMP5 ZNG1A PGF BMX MYCT1 GIPC1 SINHCAF PRDX4 PSG3 TSPAN1 ADAM15 TALDO1 TCTA RAP1A CD3D TSPO TBX3 LEPR PTN TM9SF2 H2BC12 ACVRL1 GLUL ALDH1A2 COBLL1 LGMN IQGAP2 C1R OMD STUB1 GABARAPL2 CALU EGLN3 MRPS33 PARD6G AGPAT2 WFDC1 SEMA5A UGP2 SELENOW ACAT1 ADGRG3 CLDN3 RAB13 CD34 HSPB6 HEXB SPTSSA RPS15A SERPINH1 PDLIM1 LDB2 MDK SNX21 PRNP TMSB10 LGALS1 HGF SLC43A3 CDCA4 H2AJ CITED2 ORMDL2 ACADVL CCNE1 ARPC1A RGS2 THOC6 BAMBI CSE1L MASP1 OS9 CCDC50 TMEM230 UGT2B7 SRI MPP1 HSP90B1 SLC12A8 STXBP6 GGCT MFGE8 AP2S1 CRADD LSM3 CSRP2 BAIAP2L1 CNN1 S100A9 AFDN GNG5 TFDP2 SGPP1 NPC2 ANXA4 DCDC2 CDA NECTIN4 GPNMB SETD7 C1orf115 RBP1 RERG ADGRG1 CFAP36 ROR2 RAB2A FAM114A1 SHROOM3 RPN2 SH3BP5 PIM3 CARHSP1 CNIH4 GRAMD2A SERPINE2 SIK1 CSRP1 NDP SLC6A8 GPX8 DCPH1 YWHAG MPG CAPN1 GCSH ANGPT2 PGRMC1 CFDP1 DES FBLN1 PRELID1 CRH MXRA8 EFNA1 RPL35A MGAT5 SH3BGRL NECTIN2 NUCB2 OPN3 SNX4 ARPC1B EHD2 MRPL33 NSG1 OLR1 PFKP KCNK6 ZFP36L1 EPS8L1 SLC2A4RG DUSP1 GFPT1 RAI2 PLAC9 WSB1 RPS4X TJP1 HEBP1 HEBP2 GALNT1 SERPINE1 SP6 DKK3 PRDX2 PSG11 RPS7 LAMB3 EMILIN2 ALCAM CRABP2 LRATD2 VSIR HSBP1L1 LTAP1 NDUFB7 BSG IRF7 HAND2 DIO2 EGLN2 CHST14 ADIRF RPLP1 PCOLCE2 TMEM40 FKBP10 CSF2RB NAA20 OAS1 MS4A7 ANAPC16 NKG7 EBI3 TFAP2C DLGAP4 FKBP7 BIRC3 LAMC1 SERPINF1 HYAL2 FHL2 PGM1 ISM2 TNNI2 P4HA3 PROS1 SLC43A2 THBD TACSTD2 RPS5 RPS27 TMEM59 CD46 SLC39A4 INAFM1 YWHAE KDELR1 SLC11A1 DCN BANF1 FAM241A MCRIP2 MRPS35 NCOA7 SIPA1L2 DSTN HPCAL1 COMP CDC50B VCAM1 ANXA1 RHOA SECISBP2L SVEP1 LGALS9 PMP22 CFL2 EIF4EBP1 PITX2 PARM1 PRLR C7 PCNP COL16A1 TIPARP ANXA6 ELK3 FAAP20 GNG12 LIF REV3L ARMCX1 LPAR6 IFI27L1 TXN2 HLA-G CYB5R3 ITGB5 RND3 BLCAP VPS35 AFAP1L1 RPS9 DAXX PUDP UQCR11 IFI27 ID3 TMEM167A KRTCAP2 MAP1B DPYSL2 RPL14 BIN1 LAPTM4B ADM REXO2 ABL2 SEMA3A HCST GABRE CSF1 RETREG1 DYNLL1 CMTM3 SHISA5 PRKCZ PDIA5 FLOT1 PLAT CNN3 IDH2 AMOT PRKCSH RHOF PI3 CCN2 SMIM30 CDH13 HMGB2 ALDH3A2 SRGN FBN2 RAP1B GIMAP5 COPZ2 INMT PRPS2 RCN1 HYAL1 ESRRG ZNF516 PILRA ECI2 CYP2J2 C1QC MVP PFN2 UBE2D1 CXCL16 ALPP AIF1L CHST2 ADAM19 ABHD14B SEPTIN7 BMPR2 PTGES ATP6AP2 CAMTA1 UBC OBSL1 HSD17B1 ARF1 UBXN1 SLC24A1 AXL FBLIM1 LMO2 RGCC CD248 NET1 LYZ CHMP3 TMEM176A ERBB2 TMEM258 NDUFA8 RNF13 PMVK GLB1L2 F11R LAMB2 TRAPPC1 ARLN GFPT2 WNT4 ATP6V1B1 EVA1C RPL6 APOD MAOB CDYL CD58 RPL37 GGH SEPTIN2 DYNLRB1 NFIC NDUFB1 KISS1 PSMB8 LTBP4 EIF3E ANXA2 ITM2B RASGRP2 MAP3K13 SDC2 PRKAR1A CRYZ PLAAT3 FDPS PXDC1 LSAMP TXNDC15 COX5B NUCKS1 SLC37A3 SEC14L1 OCLN ECM1 PKP2 RASA1 SWI5 SIGIRR SBSN MGLL NDUFA10 ACTB COXFA4 PSMB2 ENPP2 CCPG1 IL33R RHOBTB1 SEL1L3 VWA1 P4HA2 NIBAN2 CLEC2B STARD10 MRS2 RPS12 PLOD2 CXCL2 PYCR1 WT1 RHOG CFLAR H2AC6 TMEM176B NDUFA6 SPATS2L CRIP2 NOTUM PAM CHST7 PDIA6 TGFBI TGFBR2 SOCS3 ADRA2C IDH1 FOLR1 EPS8 ADAM10 NTN4 PRDX5 CEBPD EGFR EMP3 PLCL2 EIF3L APCDD1 SQOR PISD SLC6A4 GABRP CCL20 PSTPIP2 WNT2 LLGL2 SPX KRT18 GLIPR2 FBLN2 PAPOLA AK1 MAFB FOSL2 TUBA1A BICC1 SMPD1 APOL1 GNA12 DYNLT1 NELFCD UCK2 ABLIM1 PALM PDLIM3 SHC1 PPP2R5C TCEAL8 RPLP0 HDDC2 ERG28 VAMP8 IL6ST RARRES2 CLDN7 MYO6 PRSS23 DEFB1 UNG DNM2 EEA1 ABI3BP SHARPIN TIE1 ACTA2 NOTCH3 SBSPON GPR146 PSMB1 RPS26 TSPAN4 CCDC80 SLC38A10 TLE6 SELENOS ADGRD1 CES1 CD151 IER5 ARID3A MYH10 HSPA1B IRF6 MPP7 PLTP THY1 WNK1 CRACR2B ESRP1 S100A16 COLEC11 ALKAL2 ADISSP PTTG1IP CD79A S100A10 S100A6 GM2A FGF2 ANPEP PNPLA8 VASP IGFBP2 GNB1 LIN28B CLIC3 TMEM14C HOXD8 FTH1 GIMAP1 SGMS2 DEPP1 SPINT1 FCN1 ABRACL CD59 ISYNA1 RPL18 GBP1 MAN1A1 EPHB4 COX6C MRPS6 CTSK HSPB8 WDR45 TP53I13 MYDGF HLA-DPA1 TFPI2 LGALS3BP POLR2L LST1 VAV3 ATP5PD MFAP5 U2AF1 DDAH2 CDK6 REPS2 VCP SLC19A1 CD99 VPS29 GSTO1 PODXL MBNL2 HSPA1A RIPOR1 COL21A1 BCAM GPC3 ARF4 FLNB FAM229B ERVH48-1 FBLN5 IGFBP4 COL3A1 ITGB1 IFITM1 RPL5 RAB9A SEC61A1 PACSIN2 TNS3 SNCA MLF2 LAMC2 BMP5 RPS28 AGA SORBS2 CLN3 CLTA SERPINA1 C2 MTARC1 BBC3 NRK TFAP2A PLA2G7 PROK1 UBL3 RPS20 ICAM2 DUSP2 GRAP ANAPC11 CALCRL OSTC TCIM CATSPERZ UBAC1 FCGR1A MRPS15 CCDC85B KLRC1 CCDC107 CYP19A1 S100A13 SLC25A37 LAPTM4A ACTG2 DAP BZW2 ECE1 TEAD3 NUCB1 TAGLN BAG2 ANAPC13 PAPPA ATF3 LRP10 KLHL5 PTP4A1 KIF21A ZC3H12A IQSEC1 AGTRAP TCTN3 SLC7A1 PTBP3 RTN4 SLC27A2 BCL2A1 CENPX GRAMD2B ADI1 RANBP1 F10 MLPH MDFI LAMTOR4 SND1 FOXO4 COL18A1 MAL MOB2 MAF FKBP11 NOG DLG1 PDIA4 RWDD1 ARPC3 PLEKHH2 B3GAT3 PPIA SYPL1 PALLD RPL19 FKBP1A C12orf57 EFEMP1 LGALS3 PTPRCAP TCEAL3 MAP3K5 CHCHD1 STRA6 LGALS14 FBXO32 EBPL SEM1 DGKZ CSHL1 NFASC MRPL24 HTATIP2 IER3 BABAM2 SLCO2B1 GFUS SLC52A1 AGR3 SSR2 BMP1 KANK3 SCP2 JAG1 HMGB3 BABAM1 COX7A2 ANG GAPDH SHISA4 TCEAL4 BEX4 MAP7D2 DKK1 SH3BGRL3 RPGR ORAI3 MTLN CKMT1B BNIP3 MRPL23 SERF2 NINJ1 HMOX1 CDK2 CD7 RTKN SLC12A9 RASGRP3 SYNGR2 COTL1 RBMS1 VPS28 DDX60L ETHE1 MORC4 GALNT11 MANF ENTPD1 GUCY1A2 ITGB8 IRF8 ARSA CKAP4 NUDT16 TM4SF1 LPAR1 UBTD1 YPEL3 SYNM ID4 COMT RSPO3 RPL12 CRISPLD2 ANTXR1 PLPP3 CHPF WDR13 TSTD1 MCM3 ORMDL1 SSR4 YBX3 TMT1A IL1R2 THSD7A GDF15 RAB1A CAPNS1 RPS15 CTHRC1 ARL6IP1 GLRX RASD1 SOX4 MGST3 PFN1
